Paper: PMC7614190 (part 1 of 2)
Source: Rummagene, which extracts columns of genes from supplementary tables. Genes are given as human symbols even where the study used another organism, and not in the table's order.

Column: EMS157168-supplement-Supplementary_Tables_1_7.xlsx-Supplementary_Table_1-Supplementary_Table_1_CRISPR_Screen_MHC-I_positive_screen_HLA-B
Caption: IFN-γ induced activation of bivalent MHC-I genes (Fig. 1b/c, Extended Data Fig 2a/b & **Supplementary Tables 1–3**)
Genes (86): MICAL1 ACSF2 SLC9A1 TMEM231 SLC29A4 XAGE1B PRPS2 OR10K2 DCXR TMEM263 TCHH SIX5 NFE2 HHLA1 TRAF7 CHMP5 C12orf76 PTCHD4 SMAD4 CNDP1 MATR3 MKLN1 SFT2D3 PINK1 H3C12 DCN PLCB3 SEPTIN4 RAB11B B4GALNT2 VIP DMAC1 TMEM190 SLC17A8 SCARF2 TRAF2 ALG8 GALNT10 PTPN23 MAP4K5 TBK1 BTBD2 ZC3H12B NDUFA9 GPR20 CEP89 MRGBP OR56B1 TFE3 SPRYD3 PGA3 C12orf71 SOCS1 SYTL2 ABLIM2 UST RGS17 SYNPO KLF9 USP54 ITGB6 ARFGEF1 CYTH4 ASTL ANKRD33B SLC34A3 KIF13B PRSS27 CYTL1 PPP1R3F EAF2 MBD1 TRIM15 CHIC2 EID3 TNS1 SP7 FRRS1 GRK1 EIPR1 MFSD6 PYCARD ST3GAL6 LRRC8A AASDH DNAH5

Column: EMS157168-supplement-Supplementary_Tables_1_7.xlsx-Supplementary_Table_2-Supplementary_Table_2_CRISPR_Screen_MHC-I_positive_screen_HLA-A_B_C
Caption: IFN-γ induced activation of bivalent MHC-I genes (Fig. 1b/c, Extended Data Fig 2a/b & **Supplementary Tables 1–3**)
Genes (88): KDM6A ZNF672 VIP C12orf71 NEDD4 MARVELD1 FASTKD4 CNPY2 SLC28A1 OLR1 E2F3 ADAMTS1 PDCD2L BSN COX6A1 FIS1 ATRAID METTL6 BCS1L CELF4 CHMP5 GDF1 LGI2 PBRM1 MRGBP ERN1 TMEM190 LPCAT3 MST1R SLC4A7 PCGF6 UBR7 MFF PCCB SMCHD1 FAM3A THNSL2 ADTRP MAPK1IP1L ATP1B2 HELLS H3C8 SYCE1 SIX3 DCTD CLCN2 MAF1 CHRNB3 TMEM185B DNAH5 TRIM15 RAB36 ASF1A RBMS2 GSC MEF2D H3C12 SLC25A51 ATG13 OR2S2 DOT1L CD207 ACRBP LRRC8D SOCS1 LRRC8A SNCA POU5F1 GPATCH2 ZNF776 GID8 DOCK8 MRPS18B RGS14 UST RIPK1 GABBR1 BCAS2 KMT2D HNF4A ATG2A EPHB6 SLC29A4 GAK TNS2 RAPGEF1 ZNF740 BDH2

Column: EMS157168-supplement-Supplementary_Tables_1_7.xlsx-Supplementary_Table_3-Supplementary_Table_3_CRISPR_Screen_MHC-I_low_screen_HLA-A_B_C
Caption: IFN-γ induced activation of bivalent MHC-I genes (Fig. 1b/c, Extended Data Fig 2a/b & **Supplementary Tables 1–3**)
Genes (90): RFX5 C1QTNF4 NANOGNB B2M ZSWIM8 ALG12 PER1 CBR1 UFC1 OLFML3 FGF8 SYT4 SPAG7 CHST12 KLHL42 IFNGR2 NLRC5 GUCA1B C7orf25 RBM28 BRPF3 TAGAP PPP1R14C WBP4 APOA4 CCDC27 STAT1 XRRA1 KIAA0513 JAK2 ZNF622 IRF1 EPHX3 IFNA14 PTDSS2 ASB8 RIPK4 GRPR H2AZ1 PSMD2 TAPBP BRD2 PTH2R NEU1 ELAPOR2 GUCY1A2 RCAN3 IVNS1ABP ADAM19 H2BW1 CNTFR HLA-DMA PRSS35 SNAP25 TSPEAR DGLUCY MSX2 IFNGR1 AEBP2 TPD52L3 CDCP2 FCGR2B JAK1 NPIPA7 BAP1 GDF7 NEK8 CILK1 ZNF777 MYO5C FIRRM GNPAT TREML1 ZNF704 CIRSR SOX8 TFF3 SRD5A3 PRKCI HTR3D UBE3B NXPE3 DMTF1 SCN9A RNASE13 TAP1 SPATA31D1 CD5 HLA-A GABPB2

Column: EMS157168-supplement-Supplementary_Tables_1_7.xlsx-Supplementary_Table_4-Supplementary_Table_4_Gene_lists_for_RNA-seq_data_Figure_6_and_Extended_Data_Figure_7
Caption: IFN-γ induced activation of bivalent MHC-I genes (Fig. 1b/c, Extended Data Fig 2a/b & **Supplementary Tables 1–3**)
Genes (111): FUT8 CFLAR SYCP2 CEP85L CD69 EREG ZDHHC2 RUNX2 RNF182 WNT5B TBXA2R GRHL1 TAFA2 LRP12 NECAB1 CAVIN2 DUSP16 ZYG11A CMTM6 PRDM9 CD3D RELN CAB39L HSPA4L DDX60L NIBAN1 TMSB4X GP6 EPB41L2 LVRN SMAGP IL2RG ARHGAP6 FGF2 DOCK8 TRIM71 AIG1 CAVIN1 TRPS1 ARHGAP18 GULP1 LIN28A IGSF10 COL25A1 PHF11 SLC4A7 EPS8 AR STAT5A ARHGAP22 ST8SIA1 ANXA3 NNMT ZFPM2 CLEC2B BCL2L11 FKBP5 PLXNA2 EPGN PTPRC GLUD2 PHACTR1 RGS10 PLCL1 COLGALT2 RENBP RAB31 SUSD6 HACD1 DIAPH1 IKZF3 CD53 BAMBI ADGRV1 DGKH ASPH ECHDC2 MYEOV MAP7 SLC35G2 SOX6 TMEM44 S100A10 CFAP95 RBM20 MEF2C F2RL3 CNST GMFG C3AR1 FERMT3 IFITM2 SNPH PLAGL1 HEY1 SYK CCND1 WWC2 TMEM156 DEPDC7 SYT10 MBOAT2 GNAQ SNCG ACSM3 FSBP TMEM116 ITGB5 SLC2A3 IGF2BP2 CELF2

Column: EMS157168-supplement-Supplementary_Tables_1_7.xlsx-Supplementary_Table_4-Unnamed_1
Caption: IFN-γ induced activation of bivalent MHC-I genes (Fig. 1b/c, Extended Data Fig 2a/b & **Supplementary Tables 1–3**)
Genes (111): MEF2C TMEM44 RGS10 BAMBI ARHGAP22 DIAPH1 IGSF10 PHACTR1 ADGRV1 TMEM116 RAB31 NNMT LIN28A EPB41L2 IFITM2 CAVIN1 PHF11 ARHGAP6 GABRQ FUT8 COL25A1 SMAGP RENBP WNT5B RELN ZFPM2 ST8SIA1 NIBAN1 CELF2 SYCP2 SNPH RUNX2 CD69 ARHGAP18 MAP7 C3AR1 ANXA3 SYK HSPA4L SYT10 CAB39L EPS8 HACD1 HEY1 GRHL1 DUSP16 GP6 NECAB1 SLC35G2 SUSD6 PLAGL1 FERMT3 GNAQ PRDM9 CFLAR LRP12 ECHDC2 F2RL3 ACSM3 CCND1 TRPS1 TRIM71 MBOAT2 FGF2 AIG1 RNF182 PLXNA2 FSBP SLC2A3 EPGN CD3D DOCK8 STAT5A CAVIN2 CNST CD53 DEPDC7 CLEC2B ZDHHC2 PTPRC COLGALT2 TAFA2 GMFG ZYG11A CMTM6 MYEOV PLCL1 FKBP5 GLUD2 ASPH TMEM156 SLC4A7 ITGB5 AR CFAP95 EREG DGKH SNCG TMSB4X S100A10 WWC2 RBM20 IL2RG IGF2BP2 SOX6 TBXA2R BCL2L11 DDX60L GULP1 CEP85L IKZF3

Column: EMS157168-supplement-Supplementary_Tables_1_7.xlsx-Supplementary_Table_4-Unnamed_2
Caption: IFN-γ induced activation of bivalent MHC-I genes (Fig. 1b/c, Extended Data Fig 2a/b & **Supplementary Tables 1–3**)
Genes (457): PIP5K1B TCEAL8 MT1G OAF RASEF PPOX BEND7 WASF3 PGAP1 GPRC5C SLC16A10 PPP1R3C TMEM51 CYTIP CALCOCO1 FOXO6 INHA KIT RASAL2 FAXDC2 TUBA1A SCG3 KHDRBS3 PORCN IDS ABCG2 LAMB1 FAM181B RAB3D AHNAK SLC68A1 PCSK5 IRF1 PVR PRNP FAXC TIPARP WDR31 SEMA3F FAM222A OR2W3 LYST CGN MUC4 DMBX1 BBS2 SLC30A1 CLGN KEL BMP6 PEG10 PIR USP18 FBLN1 TMA7B GBP2 MYLIP GATA6 HPCAL4 VSIG2 COL1A1 AQP10 BTG1 NPDC1 CRISPLD2 DYNC1I1 DENND11 MOSPD1 C1orf74 IGFL2 GNAZ SDC3 UNC5B ZDBF2 CTSF FOXD1 COL18A1 WDR72 SIRPA PLEKHA1 PDK4 RFK FITM2 CHN1 EPB41L1 PCDH1 ADRA2C GPX8 DGAT2 CACNA1A PLK5 NDRG1 FOSL2 PBX1 ART5 GSTP1 SPARC ST3GAL6 UNC13A ACE ENC1 MPP2 PCK1 SHC2 CALB1 RHCE FXYD6 IFTAP HOXD8 SMARCD3 GCNT1 PIK3IP1 PAQR8 ID3 SEMA7A EMP2 ZNF438 ITPRIPL2 MT2A CPLX1 RABAC1 UBE2L6 HBZ TCEAL9 SEMA6A FERMT2 S100A13 INPP5J BTNL9 RNASE1 CKMT1B CLDN11 AQP1 FEV ERMAP CDK14 NARF GNB5 BMF MYH14 DDX53 RASGEF1C SERPING1 EPB41L4A IFI6 TRIM2 DNAJB2 MET CHST3 SLAMF7 FAIM2 C12orf75 VIL1 GM2A MS4A4A UBE2E2 ZFHX2 APOE NRL LHFPL6 TMEM145 ENG SEZ6L2 CTSL ABAT POU3F2 IL1R1 LYRM9 FAM107B ABCA2 BEX4 LHX5 HRK HTR4 OAT CPNE2 CPQ IGFBP5 ACP6 CCDC15 NAV2 NOTCH3 TAP2 HEPACAM2 MSRA GPR153 CD9 CASP4 MAGEH1 VSIR CCR10 ANKRD33 PLAAT3 DZIP1L DBP FAM43B SMAD7 BEX2 PRTG SACK1A RGS16 ALDH3A2 STK39 PPM1L PAPPA OAS3 LGALS3BP ATP8B1 PAGE2B ZNF703 CACNA2D2 TMPRSS4 EFNA1 MOCS1 ABHD6 TRIB2 FOXA2 AFAP1 YPEL3 MAGI3 TCF15 FBLN2 CA1 RSAD2 GPC2 TLE6 ANKRD55 ZNF358 SGK1 ID2 MARCHF2 SORD PROX1 PDK3 FAM111A GATA3 PIK3R1 SLC29A4 PGLYRP4 SLC7A8 CCRL2 TMSB15A CYP3A5 RAB11FIP3 CERS1 KCNJ4 EFNA2 SGIP1 SLC16A9 KCTD17 APBB1 IFIT3 NRTN CCDC146 ACOT11 CPT1A AFF3 FGFR1 TNFRSF14 CASK RAB3B DHRS2 SMAD9 VCAN RPP25 ASAH1 PANX2 COL6A1 CD84 CDK5R2 CASP7 COL15A1 METRN FAM20C NAP1L2 CAPN5 RTL6 FCGR2B SELENOM CAMK2N1 CRYBG1 MS4A3 GSTA2 CLDN10 MYO3B MEIS3 PREX1 ACACB SEMA3E TNFSF10 CLEC11A PRXL2B LOXL2 TSPAN5 TLN2 DGCR6 TPD52 CKAP4 ARL4D TINAGL1 ZNF541 IFI16 IFIH1 STXBP1 ABHD4 MYH6 MAGI1 DUSP23 SHFL SSC4D CXADR TMEM198 CELF5 ANGPTL4 PTPRU DHRS4L2 TLE2 SULT1A2 GSTM4 HDC APLP1 ACSL6 PLB1 GXYLT2 DMKN FZD1 TCEAL7 TCN1 SYNE2 STC1 WDR54 DEPP1 LAMC1 ACSF2 MT1E ALOX5 ENO2 DNAH5 ZNF467 ASIC1 CA11 PITPNC1 CHI3L2 IL40 LRRN3 FAM229B PCLO SLC39A8 CMTM8 TMEM74B HLA-B SLC6A19 CYP2S1 RIMS3 NRGN FNDC4 PPIC FSTL3 P3H3 IRS1 LINGO1 EVI5L NDRG4 DPYSL5 ARHGEF16 CRYBA2 ANXA6 PROCR MRNIP ADAM19 AHNAK2 NFATC4 TMEM86A ACP5 TEX19 ALAS2 SLC44A1 PLAT HES1 LRP1 CRYM HLF LRRC2 DPF3 C3 DHRS9 KCNN1 ABHD17C IL10RA KLHDC8A PHF21B PRKAG2 EXOC6B ULBP1 AIF1 DZIP1 TBC1D8B ADAM22 PKLR EEF1A2 DAB2IP MORC4 CCDC80 RTN4R FAM133A KLK13 MT1X INSR P2RY11 CITED4 EMID1 ATP6V0E2 FN1 SAT2 AXIN2 RAB3IP STRA6 CERS4 ACVRL1 TF KRCC1 HLA-C GAA MAPK4 CAMSAP3 NR2F1 CCNJL TFEB TNS2 FAM178B TP53I11 MINDY4 PLEKHA4 TANC1 DPYSL2 TMC7 GRAP2 LMOD1 UPP1 MAGEC2 PGAP3 MAPT MAPK8IP2 CKMT1A NOSTRIN TRNP1 ARL4C TNFRSF19 PAGE1 TYROBP TRPM2 ELAPOR1 GAL3ST4 PCOLCE TAC3 ALPK2 GNG7

Column: EMS157168-supplement-Supplementary_Tables_1_7.xlsx-Supplementary_Table_4-Unnamed_3
Caption: IFN-γ induced activation of bivalent MHC-I genes (Fig. 1b/c, Extended Data Fig 2a/b & **Supplementary Tables 1–3**)
Genes (457): SEMA7A MT2A CA11 FOXD1 DZIP1 NDRG1 RIMS3 STC1 NOX5 SPARC TUBA1A DYNC1I1 CA1 TSPAN5 SGK1 LHFPL6 FCGR2C MAGEH1 PPIC ENO2 RABAC1 PIK3R1 BEX2 UBE2L6 GXYLT2 MARCKS EVI5L HEPACAM2 TFEB RNASE1 TLE6 UNC5B ANKRD55 FAM181B METRN PLAAT3 VCAN ALDH3A2 PLK5 PTPRU TANC1 SLC39A8 TMEM74B MAGEC2 TEX19 CDK5R2 ELAPOR1 GNB5 SEMA6A CACNA1A CRISPLD2 SGIP1 PCLO LHX5 SEMA3E HLA-B BBS2 CAPN5 CCDC146 APBB1 ERMAP HOXD8 ALAS2 PCOLCE P3H3 OAF BEX4 SLAMF7 WDR72 MAPK4 GCNT1 UNC13A TNFRSF19 TCEAL9 GAA PGAP3 ABHD6 HLF APLP1 CASP7 ABHD4 CHN1 C12orf75 INHA PPM1L ADAM19 EFNA1 ENG ST3GAL6 MET DPF3 KCNJ4 ABHD17C GAL3ST4 CASK IL1R1 AHNAK ACSF2 FAM222A EPB41L1 ACE EFNA2 BTG1 UPP1 OR2W3 NAV2 DNAJB2 SLC30A1 PCDH1 BMP6 CGN CCDC80 ANGPTL4 ABCG2 PREX1 ASIC1 IDS CMTM8 FBLN2 MORC4 CPT1A CALCOCO1 PLB1 DHRS9 TNFRSF14 PGLYRP4 AQP10 NRL IGFBP5 CRYM RAB3B SSC4D PVR TF DGCR6 SMAD9 GPR153 CRYBA2 STK39 CCDC15 DGAT2 FCGR2B MPP2 ACP6 MSRA GATA3 PAGE2B EMID1 TPD52 PLEKHA1 DMKN TRIB2 GRAP2 ARL4C DHRS4L2 BEND7 FXYD6 IFI6 LAMB1 GPC2 NFATC4 CALB1 EPB41L4A CKMT1A DBP MUC4 MAGI3 PPOX ANKRD33 USP18 PITPNC1 CTSL MINDY4 EMP2 FBLN1 IFTAP CAMSAP3 KCTD17 IFIH1 SLC68A1 IL10RA CASP4 ZNF438 PIP5K1B FAM229B WDR54 RAB3D TMEM86A APOE FAM178B ADRA2C LRRN3 SLC7A8 LYST SLC16A9 HDC IRF1 CCRL2 BTNL9 LRRC2 COL15A1 PROCR FNDC4 CACNA2D2 COL18A1 PHF21B ALPK2 FOXO6 KLHDC8A GM2A FGFR1 VIL1 TINAGL1 UBE2E2 IGFL2 PANX2 DMBX1 TMC7 PIK3IP1 KLK13 MOSPD1 AFF3 PROX1 PIR SEZ6L2 TIPARP ZNF358 CYP2S1 CXADR TYROBP EXOC6B SMAD7 ACVRL1 ARL4D SEMA3F FAM43B ATP8B1 CD84 MAPK8IP2 PLEKHA4 GSTP1 FAXC SAT2 ACP5 INSR FSTL3 CCR10 TCEAL7 MAGI1 FITM2 SDC3 ABCA2 MAPT VSIR ZNF703 RSAD2 PRTG PLAT ID2 IFIT3 CTSF OAT TMEM51 SORD MT1E CLGN MEIS3 PRKAG2 KEL CKMT1B FAM111A AHNAK2 DNAH5 RAB3IP CYTIP ULBP1 C1orf74 FOSL2 GSTM4 TAP2 ARHGEF16 AFAP1 INPP5J FN1 TCF15 STXBP1 PAQR8 CHST3 KRCC1 GNG7 SERPING1 LYRM9 CHI3L2 CPQ MYH6 FAM20C AQP1 CELF5 PDK4 HLA-C FAXDC2 NDRG4 BMF PBX1 TNFSF10 P2RY11 STRA6 MRNIP MYO3B FERMT2 SULT1A2 PCSK5 IFI16 SHFL RASAL2 CCNJL NRGN HTR4 TAC3 S100A13 LMOD1 CDK14 CYP3A5 NRTN RPP25 TMEM145 GNAZ MT1G MS4A3 EEF1A2 DZIP1L FAM107B FZD1 ID3 TMPRSS4 RASEF SYNE2 DPYSL2 NAP1L2 MT1X ASAH1 VSIG2 CPLX1 TCEAL8 GPX8 SACK1A PAGE1 ACACB MYLIP TRPM2 PGAP1 SLC29A4 ENC1 ABAT TRIM2 PRXL2B SLC16A10 SIRPA DPYSL5 DAB2IP SMARCD3 RFK ANXA6 HBZ PPP1R3C CERS1 SLC44A1 PEG10 CERS4 COL1A1 PDK3 RHCE CKAP4 SHC2 FEV POU3F2 RASGEF1C CAMK2N1 ART5 NPDC1 DEPP1 KCNN1 DUSP23 TLN2 RGS16 KIT CITED4 DENND11 WASF3 IRS1 GPRC5C HPCAL4 HES1 NR2F1 TLE2 LINGO1 RAB11FIP3 SLC6A19 PRNP NOTCH3 TMEM198 KHDRBS3 FOXA2 TP53I11 AXIN2 DHRS2 OAS3 YPEL3 MYH14 AIF1 CLEC11A ITPRIPL2 SCG3 MS4A4A PORCN RTN4R LOXL2 CD9 TNS2 ZDBF2 ZNF467 ZNF541 GBP2 ACSL6 IL40 GATA6 CLDN10 GSTA2 NOSTRIN LGALS3BP TCN1 WDR31 ALOX5 ATP6V0E2 ZFHX2 RTL6 PKLR LAMC1 FAIM2 HRK C3 DDX53 ACOT11 ADAM22 FAM133A COL6A1 MARCHF2 LRP1 CLDN11 TMSB15A NARF CPNE2 TBC1D8B PCK1 PAPPA MOCS1 TRNP1

Column: EMS157168-supplement-Supplementary_Tables_1_7.xlsx-Supplementary_Table_4-Unnamed_4; EMS157168-supplement-Supplementary_Tables_1_7.xlsx-Supplementary_Table_4-Unnamed_5
Caption: IFN-γ induced activation of bivalent MHC-I genes (Fig. 1b/c, Extended Data Fig 2a/b & **Supplementary Tables 1–3**)
Genes (18): CELF2 FSBP GP6 PSIP1 ANXA3 EREG AIG1 PTPRC F2RL3 RUNX2 GMFG MYEOV CFAP95 SMAGP MEF2C RAB31 SOX6 COL25A1

Column: EMS157168-supplement-Supplementary_Tables_1_7.xlsx-Supplementary_Table_4-Unnamed_6
Caption: IFN-γ induced activation of bivalent MHC-I genes (Fig. 1b/c, Extended Data Fig 2a/b & **Supplementary Tables 1–3**)
Genes (168): MAPK8IP2 BEND7 HPCAL4 GPX8 PCLO UNC5B NDRG1 STC2 TAC3 FCGR2B IL10RA APBB1 TRIM2 GXYLT2 NXPH4 SEMA6A KCNN1 CLDN11 UBE2L6 TNFRSF14 ELOVL2 CASK PHGDH COL1A1 ZNF541 PAGE1 SPARC FN1 GDA CRYBG1 OAF PDK4 AFF3 TMC7 COL15A1 SLC36A4 FEV IL1R1 ACVRL1 TPD52 HES1 IFTAP MAGEC2 LAMB1 ARL4D RTL6 CAMK2N1 GAL3ST4 MAPT NAV2 TAP2 SMAD7 HRK FAM107B DHRS9 IFI6 ACP5 GCNT1 AFAP1 IGFL2 MT2A STXBP1 CASP4 FAM229B GRAP2 HLA-B APOE HOMER3 NPDC1 SLC16A10 SEMA7A USP18 INHA ZDBF2 EEF1A2 HLA-C GNB5 RFK LINGO1 HOXD8 SESTD1 TXNRD3 PROX1 SLC44A1 CPNE2 SIRPA FSTL3 TCEAL7 NR2F1 DMKN NFATC4 FAM178B NOTCH3 ENO2 ITPRIPL2 LAMC1 RAB11FIP3 PVR RASAL2 PANX2 CHAC1 TUBA1A PPM1L SGK1 TNFSF9 CCR10 PLEKHA1 ALAS2 PLAT PAPPA MYH14 PDLIM2 VCAN CASP7 SAT2 FAM111A SLC7A8 VIL1 ACSL6 PPIC FAT1 C12orf75 MET ASIC1 BTNL9 TRIM7 FAM133A METRN CREB5 ALOX5 CKAP4 ABHD17C TCF15 PCOLCE CRISPLD2 SELENOM ADAM19 WDR54 PRTG HES7 AKT3 UNC13A TEX19 INSR MAFA KCNJ4 FBLN2 GPRC5C UBE2E2 RTN4R EVI5L GNG7 PTPRU EMP2 SLC5A5 WASF3 CYP3A5 ULBP1 PLK5 RAB3B INPP5J PEG10 KLHL24 OR2W3 PGAP1 WDR72 BEX2 CERS1

Column: EMS157168-supplement-Supplementary_Tables_1_7.xlsx-Supplementary_Table_4-Unnamed_7
Caption: IFN-γ induced activation of bivalent MHC-I genes (Fig. 1b/c, Extended Data Fig 2a/b & **Supplementary Tables 1–3**)
Genes (169): BEX2 HES7 NPDC1 RTN4R PGAP1 PHGDH TMC7 RTL6 GAL3ST4 NOTCH3 HOMER3 IL1R1 GDA MAPK8IP2 ENO2 STXBP1 PROX1 SLC7A8 EMP2 TEX19 ASIC1 SEMA7A SLC5A5 SESTD1 TPD52 KLHL24 SLC36A4 FSTL3 PDLIM2 NXPH4 PAGE1 ALOX5 CCR10 CKAP4 TNFSF9 MAPT MAFA GCNT1 UNC5B EVI5L RAB3B LAMB1 SIRPA MARCKS DMKN FN1 TRIM7 CASP4 DHRS9 TUBA1A CYP3A5 FBLN2 TNFRSF14 HLA-B BTNL9 KCNJ4 FAM178B AFF3 GXYLT2 GPX8 ELOVL2 PCOLCE MET RASAL2 CHAC1 LINGO1 RAB11FIP3 INSR WDR72 PPIC FAM229B GNB5 VCAN CRISPLD2 USP18 ARHGAP23 FAT1 LAMC1 ARL4D ZDBF2 INPP5J NR2F1 STC2 NOX5 TRIM2 EEF1A2 INHA PANX2 HES1 PTPRU ACP5 CAMK2N1 FAM107B ACSL6 AFAP1 FEV BEND7 TAP2 PAPPA FCGR2B SLC16A10 PVR ACVRL1 COL1A1 CASK PPM1L HLA-C MAGEC2 PEG10 CASP7 PLEKHA1 NFATC4 APBB1 TXNRD3 VIL1 TCEAL7 TAC3 UNC13A SGK1 SAT2 WDR54 SEMA6A MT2A UBE2L6 CERS1 SPARC METRN HOXD8 IFTAP SLC44A1 WASF3 ITPRIPL2 FAM111A OR2W3 OAF ULBP1 CREB5 RFK IFI6 SMAD7 HRK HPCAL4 ADAM19 ALAS2 PLAT TCF15 FAM133A PRTG C12orf75 ZNF541 AKT3 UBE2E2 GPRC5C GNG7 APOE NDRG1 GRAP2 PLK5 IL10RA IGFL2 ABHD17C PCLO PDK4 COL15A1 NAV2 CLDN11 CPNE2 KCNN1 MYH14

Column: EMS157168-supplement-Supplementary_Tables_1_7.xlsx-Supplementary_Table_4-Unnamed_8
Caption: IFN-γ induced activation of bivalent MHC-I genes (Fig. 1b/c, Extended Data Fig 2a/b & **Supplementary Tables 1–3**)
Genes (239): CD3D CREB3L1 ETV1 RFX3 TRDN CPT1C NXPE3 PIP4P2 BBS12 NAP1L5 TMEM144 PPM1N SH2D3C BDH2 GALNT12 CTSC AKAP11 PKP3 TMEM156 ZNF69 SLAMF6 IRS1 NHLRC3 NNMT ALDH1A1 IL15 H3C4 LIN28A ANK3 SLC25A30 SELENBP1 ARL11 CD84 NHLH1 CFI ADGRL3 CORO1A UBA6 ANKEF1 ST8SIA4 TNFRSF14 TIFA MANBA NQO1 H2BC5 GPR158 CFH TFPI CCDC102B S100A4 SLC24A2 CDC37L1 FAAH2 RENBP SP110 DDIT3 SERPINE1 SPINT1 CD53 LPAR6 EPS8L2 ANAPC10 ZNF91 CLEC2B LIPH ZNF736 TGFBR1 DENND6A PLA2G12A SLC46A3 ADGRV1 RAP1GDS1 RCBTB1 EPGN FGF14 GPR183 ZFP69 PLPP2 EPCAM ZNF174 LPAR2 MACC1 SESN3 LETM2 CTSS TUBAL3 ZNF626 MAP4K2 GPAT3 RUNX2 ADAMTS3 BORA LPL TMEM116 ZBTB38 GP6 ITGB2 RASA3 TLR6 ADTRP USP38 SEMA3A PTPRC ZNF85 VANGL2 PCDH9 UGT8 SERPINI1 EPHB6 ZNF585A C4orf33 IMMP2L PIK3CD ECM1 ARHGAP9 SLC25A22 CLSTN3 AK3 NFKB1 DOCK8 ZDHHC20 HAND2 ITGA5 UBE2D3 PLAU XIRP2 ROGDI POGLUT2 TMPRSS11F CD69 CPNE8 CENPC C1orf54 HTR1F FGF5 MLLT11 B4GALNT4 LONRF2 IGSF10 RNF43 DDR1 BANK1 RAB33B ITGBL1 H2AC6 CPED1 AR HSPB3 HPGD BTN2A2 ADGRB3 TNFSF13B INHBE PCED1B BPNT1 ST6GALNAC4 CCL2 CAB39L TMEM25 CDK8 CLIC2 SH2D3A ZSCAN31 STAC3 ANKRD10 SEC24D MS4A4A NDUFC1 F2RL3 C3AR1 ITM2A CLOCK STAP1 NAAA IFI35 FERMT3 DCTD MPPE1 SPART CNEP1R1 ZFP69B SLC25A15 FAM241A HMGN4 GAS2 SMARCA1 PALMD BATF2 SYT10 COL25A1 RNASE6 ANXA1 CD80 CLDN7 CC2D2A CSRNP3 EREG ACSM3 MILR1 SAMSN1 ZNF493 IL1R1 SOSTDC1 NUDT6 CDC42BPG ABHD13 AKR1C2 SNCG TMSB4X KCNN4 TSKS IFITM2 PAEP EED SLC7A11 FAM131A SH3BP2 SMARCA2 ZNF680 IGF1 MYO16 IL2RA SOX5 GALNT5 CHAC1 MZT1 ADAMTS4 NAXD FAM13A S100A11 DHRS3 PLCD1 ANO9 ANTXR2 ANXA9 SVIP TCIRG1 DGKH ARHGAP24

Column: EMS157168-supplement-Supplementary_Tables_1_7.xlsx-Supplementary_Table_4-Unnamed_9
Caption: IFN-γ induced activation of bivalent MHC-I genes (Fig. 1b/c, Extended Data Fig 2a/b & **Supplementary Tables 1–3**)
Genes (239): BDH2 CCL2 BTN2A2 CAB39L COL25A1 NUDT6 CTSC PLAU B4GALNT4 BATF2 C1orf54 IL15 SPART TMEM144 ADAMTS4 NHLRC3 SLC24A2 CC2D2A EREG BANK1 CTSS RAP1GDS1 PLPP2 CDK8 MYO16 TMPRSS11F ECM1 TLR6 C4orf33 ADGRB3 ARL11 ZNF174 H2BC5 DCTD CNEP1R1 ANO9 S100A4 ANK3 INHBE CLOCK SLC25A22 GP6 PKP3 CPT1C TNFRSF14 FAM241A CCDC102B NFKB1 ST6GALNAC4 IRS1 FAM13A DDR1 SAMSN1 C3AR1 FAM131A AKR1C2 PCED1B XIRP2 FGF14 TMEM116 CDC42BPG PLA2G12A PTPRC RENBP ANXA9 NNMT SESN3 TNFSF13B KCNN4 CENPC MAP4K2 SLAMF6 ARHGAP9 IGSF10 AK3 CORO1A MZT1 RUNX2 RNF43 SYT10 BBS12 ANKRD10 CSRNP3 RNASE6 TGFBR1 ALDH1A1 ETV1 SLC25A30 ZNF626 ITGB2 CLDN7 NAP1L5 MPPE1 SLC7A11 TMSB4X EPGN FERMT3 IL2RA SNCG EPS8L2 TMEM25 CPNE8 LETM2 VANGL2 UGT8 ANTXR2 SEMA3A DGKH CD80 LPL ZNF736 MILR1 PAEP ZSCAN31 LPAR2 SMARCA1 TMEM156 RAB33B PCDH9 NAXD LONRF2 CLSTN3 EED BPNT1 PIK3CD HAND2 CLEC2B CD84 ZNF85 CHAC1 UBA6 STAP1 CREB3L1 ARHGAP24 DDIT3 MARCKS ZNF680 ZDHHC20 TFPI STAC3 SH2D3A LIN28A TIFA F2RL3 ADGRL3 EPCAM CDC37L1 ACSM3 ROGDI SLC25A15 GALNT5 NDUFC1 HPGD FGF5 MLLT11 GPR183 AKAP11 HMGN4 SEC24D S100A11 CLIC2 ADGRV1 CD3D ST8SIA4 GALNT12 SPINT1 NXPE3 SP110 TCIRG1 PALMD ITM2A ZFP69B IFI35 ITGA5 MANBA AR CD53 FAAH2 GPR158 SH3BP2 IFITM2 RFX3 NQO1 PIP4P2 ADAMTS3 SH2D3C HTR1F SELENBP1 PLCD1 UBE2D3 CD69 MACC1 USP38 LPAR6 SERPINI1 ANAPC10 H2AC6 CPED1 CFH GAS2 POGLUT2 ZNF493 TUBAL3 IL1R1 EPHB6 HSPB3 ABHD13 RASA3 ZBTB38 ANKEF1 ZNF69 SLC46A3 PPM1N LIPH SOX5 SOSTDC1 SERPINE1 DHRS3 NAAA CFI IMMP2L BORA SMARCA2 DOCK8 ANXA1 RCBTB1 SVIP ZFP69 H3C4 MS4A4A ZNF585A ADTRP DENND6A TSKS ITGBL1 NHLH1 TRDN IGF1 ZNF91

Column: EMS157168-supplement-Supplementary_Tables_1_7.xlsx-Supplementary_Table_4-Unnamed_10
Caption: IFN-γ induced activation of bivalent MHC-I genes (Fig. 1b/c, Extended Data Fig 2a/b & **Supplementary Tables 1–3**)
Genes (1098): ALDH4A1 CPN1 INHBA TMEM100 SCD5 XG MYO18B SLC30A4 CCDC15 TIMP3 ANKRD44 ANKRD29 PLXNC1 SLC6A19 ETNK2 FOXP1 MELTF MAGI3 FAM50B FAT1 PCYT1B CACNG8 CEACAM1 BTBD9 JAKMIP1 RTN4R KAT14 MYO5B TOX2 LTBP1 TBC1D16 MAPK4 CASP7 LIFR C14orf132 NFE2L3 ATXN1 TMEM54 SAXO6 COL1A1 KLF7 B4GALT6 PKD2 ROBO3 SORBS2 PNPLA3 PHGDH ALX4 MVB12B CLMP HOXA5 PLEKHG3 FBLN5 HPCAL4 PXDC1 CDHR1 CLPSL2 SOD3 NCS1 OGDHL KCNC1 CAMK2N1 KAZN CDK5R2 TTC9 UBXN10 DNAAF11 CXADR CLEC4M EIF4E3 STXBP1 P2RX5 ASPHD2 KLF5 DMC1 CD83 SYPL2 MET PLAG1 GPR68 UNC5B MT1X LMF1 SERPING1 IQCK GSDME PLEKHA7 SYT2 MT1E ELK3 CNRIP1 GNB5 SYTL5 MLXIPL TMEM121B NR3C2 TBC1D32 COL6A3 PARP9 EDARADD NKD1 AK9 CCDC141 PPP1R13B PCK1 FOXO3 MYLK KLHL29 ARAP3 RALGAPA2 P2RY11 OPTN FOXD2 PNMA3 PADI4 BEX2 DLX4 KLHL13 KIF26A HLA-DOB ARHGAP10 KIAA0930 MGAT3 FIBCD1 FAM43B SATB1 PLEKHA1 NR3C1 AFF3 SLC30A3 RTKN2 TRPM2 RORA BCAS1 SLC9A7 SLAIN1 HS1BP3 SPARC SYNM PCBP3 MT1G FABP6 SVOP COL23A1 PRNP HLA-DRB1 SLC27A6 FARP1 GOLGA7B SERPINE2 TENT5A TCEAL5 LINGO1 CEP83 DNAH6 KIF1A PPP1R1A NTN1 SYTL2 CYP4F22 KIT MCOLN2 GPR157 TCF7L1 KHDRBS3 PODXL2 EBF4 PVR IFI27 DLGAP3 ASTN2 CREB5 OAS3 CRIM1 CDC42EP3 FAM78B ENPEP NCAM1 TLN2 ERO1B FBXO32 VDR BEND7 SPA17 VSTM4 HES2 TCF15 NEURL1B KRT222 SDC1 TSACC FBXW8 PIP5K1B BMAL1 EPHB2 MPP2 DUSP4 SOX8 HRK PHLDA1 TBC1D30 NALF1 FAM9B SMAD7 PHF21B CYP26B1 NOVA1 RNF207 DERL3 SMCO4 PDK3 ISG15 RAB3B EMID1 FOSL2 LAMA2 COL15A1 GFOD1 SDC2 TMEM65 ADSS1 PLCH1 SOBP SYT13 DZIP1 IGFBP5 STEAP1 TTN STRA6 REPS2 TRPV4 IKZF2 CYP4V2 IFTAP PPM1L SH3RF1 COL11A2 DENND11 MT2A NR2F1 TMCO4 PDPN SLC1A4 SRRM3 LITAF FST EYA4 PADI3 TBX2 DYNC2H1 CLEC11A GLI2 RAI2 GAA SYT7 HOXD13 TMPRSS4 CACNA2D3 PFN2 COL14A1 GCNT1 IGFBP4 CCDC171 CHI3L2 SLC9A2 SLC22A23 APOL6 SCN5A OAF KIAA1671 NOS1AP AKAP6 ZFPM1 CHGB KLHL22 ITGA2 TUBB2B TRIOBP SP6 DYNC1I1 PPP2R3A TRABD2A RELL1 ALPL SYNGR1 SRGAP3 PAG1 ACOT11 TC2N PYGO1 TMEM178B TSPAN9 CCDC191 ZBTB7C NECTIN1 ZBTB18 TAP2 ACTL8 SLC25A34 HLA-DPB1 GDA PAPPA NAA80 RGS16 TRIM2 IL23R CFAP74 CDC42EP1 HVCN1 DTX3L DIP2C LGALSL HSPA12A APBA1 EPB41L4A TEX11 ILDR2 SGIP1 ACVR1C DMBX1 MYH9 MTUS1 MYH14 PAGE1 HOMER3 CDYL2 DENND2C PRR35 ZFHX3 CACNA2D2 DOCK5 HOXA13 RAB17 COL6A1 ASGR1 NTNG2 WLS HAS1 SHROOM2 POU2F2 CAV2 EFHD1 TENM1 POPDC1 POU3F2 STC1 INSR NGEF JAKMIP3 ZEB1 TNFAIP3 CRYBG1 NRXN2 DLK2 TRNP1 CLIP4 PRKCE FAXC COL6A2 ITIH5 AFAP1 CEP164 FOXC1 TMEM163 RTL5 NEK6 SRGAP1 FAM110B APOBEC3G SSX3 SCIN FCER2 PRKAG2 KCTD12 NRGN ABHD17C CFAP221 HOXD8 DMKN EIF3L GJA1 MESP1 CD207 ACACB FHL2 FJX1 PTPRS FGF9 DPF3 CD40 ITGA9 MSRA EFNA5 NPTX1 COL21A1 TPST1 FXYD6 HACD1 SLC16A10 RPP25 DHRS9 FAM120C APOBEC3D BTNL9 SEMA4C AXIN2 AIF1L MOCS1 HLA-C NEO1 ANKS1B JAKMIP2 FAM167A DAB2IP IFNLR1 PSD3 SIAE PLK5 SHE CD276 DLK1 MGAT4A MT1F FAM171B FLT4 MAN1C1 RSPH3 TTC39C LRRC20 SNX10 RASGRP2 NTSR1 POPDC3 NKX3-1 SEMA4D MANEAL TMEM170B RAB32 GREB1L FRMD4B SLC1A3 TSLP RFTN1 LOXL4 ELOVL3 C3orf80 BATF3 BARHL2 GREB1 TBX3 JPH3 NEB FBXO16 TMEM51 DGAT2 CYS1 VSIG2 TVP23A FBXL18 CAMSAP3 CPT1A CAV1 TNFRSF19 CLEC4G ASIC3 PPFIBP2 PTPRB TMEM37 ADRB2 ASB9 PLAT DPYSL4 SLC5A11 FRY DNAAF4 CASK PIK3IP1 IFT27 PLA2G6 SPECC1 HEG1 SDC3 DAB2 FRAS1 FMO4 CYP26A1 TMSB10 TCIM FBLN2 KBTBD11 FYB1 PBX3 SCGN ZCWPW1 TMC7 BEX4 ID2 CNTNAP3B ABTB2 PAQR5 SYNPO CCND1 TIAM1 RCAN3 CELF2 MAP3K1 HEY2 SCARA3 ZBTB16 TANC2 MYO3A BMP8B BACH2 TEX19 NEDD9 NAV2 FAM178B DENND3 UPK1B CKAP4 JAZF1 TSPAN33 PALD1 C1orf226 PDE11A CCSAP GPX8 DISP1 LHFPL6 ABLIM1 RPRML C2orf72 KLHL3 SPATA31C2 NOTCH2 EMILIN2 PASD1 PRRX2 UBE2QL1 FOXN3 SULF2 TJP2 MSI1 IL17RD SH3GL3 FAM229B BCL11A USP18 OSBPL6 SAMD5 FMOD EXOC6B NMNAT3 ENC1 PARP11 RASAL2 ADPRHL1 CCDC62 CFAP95 CEP112 FHIP1A SDSL RIMS3 LRP4 COLGALT2 APBB1 POTEI TAP1 ACBD7 TXNRD3 GABRD RIMS4 ZNF827 PEG10 PLEKHA4 FAM181B MT1A NRCAM PDP1 NFASC FGFR2 KRCC1 TMSB15A ATP8A2 EML1 PDK4 GAD1 LGSN NEURL1 CLDN10 CCNJL EPB41L4B MBNL3 LGI2 CRYM LDLRAD4 ENPP1 EFNB2 RAB9B SLC8A2 RAPH1 SEC14L5 GLIS3 TSC22D1 GPC1 CAMK1D SLC16A9 AK7 PITPNC1 C1orf198 MAPK8IP2 GRAMD2B SMARCD3 ANTXR1 PPIC P2RX6 USH1G GPRC5B MARK1 SLC16A6 CD82 ITGA2B HIVEP2 MYO5A AQP1 ZNF462 SIRPA TPD52 CDKL5 GAP43 RBM47 HOXA11 TMEM218 IGSF1 TCEAL4 TST MAGI1 DZIP1L CAPN5 TTC39B C11orf96 CMTM8 AKAP13 NKD2 ABAT SEMA3E PPARD PLEKHA6 MTUS2 NHSL1 TIMP4 WWC3 CTDSPL PLLP ARHGEF10L WNT10A ST3GAL1 CLCN4 FNDC4 KCTD17 GDAP1 IGF1R IFFO2 EMX1 PRKN GADD45G KCNJ11 PANX2 FGD4 APBB2 CEP126 TP53I11 ATP2B4 FTCDNL1 NRIP3 JPH1 FZD1 DEUP1 MORN1 GPRC5C H6PD NRTN DOCK4 RARB FEV TMEM176B KLK7 CRYBA2 SSUH2 CXCR4 INAVA SH3KBP1 ZDBF2 HBD PNCK COL9A1 CABLES1 ADRA2C MAF ABCA3 CLMN GNAZ MATCAP2 RASA4 CTSV SUGCT PPP1R3F DTNB BIN1 COL1A2 PCSK5 CECR2 RASSF2 TIMP2 RNF144B GABBR2 AKT3 SLC41A2 BCAM ADORA2B C12orf56 CYP2S1 ZNF618 SPSB1 FZD3 PTPN13 ADAM22 RNF182 CD44 PGAP1 F3 SGCE DYNLT2B HOXC8 GJC1 CHRNA7 POLN KLF13 ARHGAP29 FHOD3 MORC4 CCDC110 NKAIN1 LHFPL2 ALOX5 ALPK2 AMOTL2 TMOD1 DUSP9 COL5A2 ESR2 SLC44A1 BIRC3 P3H4 SIK1 TMSB15B SLC35F1 FOXN4 HIVEP3 IGDCC3 FRMD6 MCF2L KCNJ12 INHA FAM222A STK33 PODXL ANKH LGALS3BP NEBL PDE4B DPY19L2 NDRG4 SGSM1 PREX1 CORO2A SSH1 CCDC92 FAM81A CACNA1A RAP1GAP2 PRDM11 SERGEF BBS2 ACP6 ZNF425 USH1C EGFLAM ACSBG1 MAGEH1 SPATA13 WASF3 GATA6 KCNQ2 LOXL1 PSMB9 HDGFL1 ADAP2 ELOVL7 PPP2R2C CAMK4 DLL3 PLN CRACD DSP VASH1 SLC19A3 PIK3AP1 IGFBP7 OLFM2 WNK3 RGMA CGNL1 ADGRG6 LMCD1 DSE PMEPA1 LIPG CLU GATA3 NREP TPM1 KLHDC8A MPP7 FABP5 IL11RA GLCE LRRC1 PDE9A ZNF438 CNKSR3 PKDCC HEYL UBE2E2 KCNH4 VASH2 RPS6KA2 ATRNL1 SH3BP4 CITED1 ALDH3A2 RAVER2 TCEAL8 CCDC3 INA FAM107B PRUNE2 CPNE2 SNCAIP MYH6 HECW1 POTEF KLF12 TRPM6 SFRP1 ABCA1 BEGAIN ZFHX2 KCNMB4 ULBP1 CELSR1 SYN2 WDR72 NCF4 MEIS3 DNMT3L NOTCH3 LRP2 FYN ENOX2 ELOVL2 MICU3 AKAP12 DPYSL5 PLCE1 C3orf52 PDE7B PRG2 KCTD1 ANKRD6 MOSPD1 ZNF697 SOX21 RBFOX3 STK39 THEM6 ARHGAP26 MEX3B ARHGEF4 PALLD SLFN11 CYP2F1 MPST ALDH1A3 NLRC5 TMEM145 SCRT2 FBLN1 ZBTB9 MYOM2 HBA2 PTPN14 MRAS ARL4C SH3PXD2B MTARC2 ATP1B1 CUEDC1 SLC5A5 PLEKHG5 GRAP2 KLHL25 LZTS1 SLC13A4 RHBDF2 ITPRIPL2 TSPOAP1 FOXD1 SOX13 C1orf21 PTPRR PAIP2B SYNE2 PLCG2 GNAO1 C19orf81 MAGEC1 SNTA1 WNT5B PERP ANO1 SSX1 AMPH PCDH1 SLC35E4 MAP3K21 CCDC40 MCOLN3 GPR155 KCNH5 PRDM6 ADD2 FGFR1 SESTD1 EEF1A2 ZDHHC23 OSBPL1A GLYCTK SLC18A2 CHN1 RBMS1 NPTXR EBF1 LDLRAD3 TSPAN32 GRK3 CHRD PRTG BMP6 DLX3 RPH3A HS6ST1 EVI5L YAP1 PPARG CORO6 TBC1D8B COL27A1 SMARCB1 SLC7A2 DPYSL2 C12orf75 CPLX1 TMCC3 TTLL1 FERMT2 MN1 UTS2 C3orf70 TENM3 EPHA8 HLA-B NDRG1 PPP1R14C LAMC1 FITM2 LCP2 EFNB1 RAB39A NMUR1 ALS2CL TMEM38A SCN8A EEPD1 PAQR8 TCEAL9 RBKS ANXA6 ANK2 A4GALT SEMA6A SGK1 ACOXL CARMIL1 DUSP23 CHP2 ARHGEF28 CNNM3 TRIM26 KCNN1 TFPI2 ZNF608 TMEM198 TBC1D8 TFCP2L1 ADGRD1 RNF125 TANC1 MAPT SLC36A4 TCEAL7 UTRN LYST IL17D ADRB1 LRRK1 CALD1 ERRFI1 ST3GAL6 SLC29A4 PARD6G PDLIM3 ACTN2 TFAP2C IL4R ZSWIM5 WWC1 MYBL1 CNFN HBB TSPAN5 PGBD5 CDKN1A ITGA6 KLHL30 ZNF703 UPP1 SMAD9 FHL1 GXYLT2 ARL4D IL6ST HOXC10 CDK20 PRR5L SYP HOMER2 DCT UST TNFRSF21 NR5A2 FNDC5 RTL6 PDGFA MAP7D3 ATP6V1G2 ZDHHC14 RASSF8 NXPH4 CGN PROX1 FAM171A1 UBE2L6 TSPAN18 KIAA1549 GNG7 IRF1 GINS4 FOXO6 IL17B ARHGEF6 LHX5 RETREG1 EMP2 EFNA2 NRP1 DISC1 CCDC80 CASZ1 MYO1B SLC39A11 MFAP3L PTPRU ATP8A1 WIPF3 RALGPS1 CACHD1 CCDC102A
